Gene lists read by software from the paper's tables and supplementary files (Rummagene). Names were converted to human gene symbols, whatever the organism studied; row order is not kept.

Genes (5): CDK12, PDE3A, PPARG, USP36, MRC2
Column: cm9-137-577.nxml-Table_2-Unnamed_10

Paper: PMC10932529
